Source: Rummagene, which extracts columns of genes from supplementary tables. Genes are given as human symbols even where the study used another organism, and not in the table's order.

Genes (30): STAT4, IL1R1, NFKBIA, IL18, IL12A, CCL22, IL4R, CD86, ICAM1, TLR7, IL13RA1, PPARG, ARG1, IL7, HDAC1, STAT6, STAT1, TLR5, TANK, TLR1, PTGS2, CCL2, CCR4, HDAC6, IL6, CCL26, RETNLB, IL15, TLR3, HDAC9
Column: 41598_2023_Article_49082.nxml--Immune_function
Caption: genes related to type-2 responses such as CCL26, CCR4, and RETNLB (fold changes 1.4, 1.**5**)  Relative expression and significance (P-value) of all genes influenced by diet, infection or their interaction in proximal colon tissue from groups of pigs (n = 8): control group (UC), Oesphagostomum dentatum and Ascaris suum infection (IC), fermented Saccharina latissima supplementation (USL), or O. dentatum and A. suum infection combined with fermented S. latissima supplementation (ISL). * indicates p ≤ 0.05, # indicates a trend of effect where p ≤ 0.1, ^ indicates close to the limit of detection, ^^ indicates variation within cDNA replicates (19% of the cDNA replicates varied more than 1.5 Cq)UCTh1IL1R1IL6IL7IL12AIL15IL18TLR1TLR3TLR5TLR7INOSCD86STAT1STAT4PTGS2ICAM1ThTh2ARG1EPX^STAT6CCL2CCL22CCL26CCR4Th17T-regMucusal barrier functionHDAC1HDAC6HDAC9IL4RIL13RA1MUC2^^RETNLBInnateNFKBIATANKLipid metabolismPPARG

Paper: PMC10713666
